Source: Rummagene, which extracts columns of genes from supplementary tables. Genes are given as human symbols even where the study used another organism, and not in the table's order.

Genes (129): GNG2, NBEA, GRM8, SOX5, SQSTM1, MEGF10, NF1, ANKFN1, MGMT, GMDS, FCHSD2, PCCA, INCENP, RIOK3, RORA, C1QTNF7, VPS16, NRG3, BCAT1, TMEM132B, CLDN18, P3H2, CTNND1, MEGF11, LRP2, CHST6, GPLD1, ARAP1, PTPRE, SEC16B, MAEA, LMTK2, CSMD1, SYT14, EPG5, GAA, MMD2, STIMATE, IL16, PNLIPRP3, CHIA, NMB, VIT, KDM4C, HSPG2, NELL1, OR9Q1, FREM1, GAS2L3, EMCN, WDR72, FCRLA, SLFN5, LAMB3, SCRN3, MACROD2, SLC35F3, ANXA4, AGO1, TNFRSF10C, CLDN2, SORCS1, APCDD1L, OVCH1, OCA2, GSDME, ANK1, DRC11, SH3GL3, SAMD4A, PSMB2, SLC35D4, TRDMT1, NOL10, SHC4, CNTN4, ATP2B2, EYA4, FMN2, CYRIA, KCNQ5, CCDC80, TOM1, DCHS2, ADGRL3, SMTNL2, ENPP3, SCNN1A, PARP11, ERICH5, SLCO3A1, CCDC50, ATG3, PRKCE, UNG, LRP1B, XYLT1, PPP3CA, ST8SIA1, LHFPL3, ADAMTS3, THSD4, CNTNAP2, ANO10, CCND3, RBKS, PDE2A, GDAP1, MFHAS1, MYO5C, GALNT18, LAMA4, LEMD3, STARD13, KARS1, COL13A1, ZNF302, DIS3L2, CHRNA7, CDH15, GRIN2B, IL19, GRB10, PTPRD, HELB, DLGAP1, TK1, PDZD2, CLEC4F
Column: pgen.1000849.s004.doc-0-Gene
Caption: while the full list of SNPs subjected to virus-driven selective pressure is available on **Table S4**  SNPs significantly associated with virus diversity. The table reports all SNPs that withstood Bonferroni correction at the genome-wide level (with α = 0.05) and displayed a Tau percentile rank higher than the 99th among MAF-matched SNPs, as described in the main text and in material and methods. SNPs are ranked according to the value of Tau. If the SNP is located within a genic region (or in the 500 upstream nucleotides) the gene symbol is reported. Also, the gene closest to the SNP and its distance (in bp) are indicated. The aminoacid substitution is reported for nonsynonymous variants; SNPs annotated as “phastCons element” are located within non-coding genomic regions that display high sequence conservation among mammals (as described in the text).(0.21 MB DOC)  Click here for additional data file

Genes (299): CC2D2A, ZNF181, CDKN2A, IGFBP3, CCDC66, COL22A1, AIG1, ERI1, SLCO3A1, ACKR3, SRBD1, TBC1D9B, RORA, DZIP1L, MACROH2A2, LIPC, HTR1B, GOLPH3, FSTL5, PMFBP1, EPG5, CADPS, GLDC, CLDN18, MAN1A1, NR2F1, ANXA4, CTSO, ATG16L2, KLF5, IL19, DNMT1, TPD52L1, RUNX1T1, IGLL1, PLPP3, C2CD5, CNTN4, FAT3, RBP2, MAP4K4, GNAI1, RPS12, SFMBT1, NPFFR2, TP63, CAMK1G, ALKBH2, EYA4, PDE2A, RIDA, OR52B2, ADAMTSL3, NAALADL2, DHRS2, GGT6, NOX3, MAGI2, SLC7A13, DDIT4L, MDGA2, FCRLA, ISCU, SH3BP4, TRHR, NR4A2, CDH2, PCED1A, POU3F1, KIF16B, ENOPH1, PTPRD, MSX1, KCNK1, PLEKHG1, RGS18, GNB5, CACNA1A, GRB10, CER1, PRDM9, CELF4, KCNA2, SCNN1A, GPR155, STRN, NPAS4, FCRLB, CDYL2, CEP44, CYTH4, CDK20, OVCH1, BTBD3, BHLHA15, MAP9, PRDM2, STX18, OSTM1, PLD5, BMP7, CELF2, PTPRA, RIMS1, SCGB1D1, SASH1, TDRD3, CMC2, NXPE4, SNX29, LIN7A, ACTL8, JPH1, CIBAR2, RTCA, GRXCR1, LMO3, RBBP8, LSM14A, SNX31, ERGIC2, AJAP1, SNRK, RGMA, BBS5, GPR32, PCTP, PSAP, KYNU, PRKD1, UTS2B, SOX6, NALF2, CDH17, FAM78B, SPRED2, EBF3, PRRC1, SV2B, ORC5, ALPP, SLC25A36, OR2A4, SLC6A5, SORCS3, MAP7D1, ST8SIA2, TUSC1, CLRN3, MSC, SH2D4B, ZSCAN2, USP31, GRID2, RFC3, TCF21, HABP2, ELAC2, GAS2L3, TENM2, EID1, EVI2A, FSHR, TMEM132B, RADIL, SLC5A9, UVSSA, ATP6V1F, ARAP1, MSI2, ASB3, ZNF778, ACTRT2, GPLD1, MGAT5, ASB13, MAB21L1, CRACR2A, CADM1, CAMKMT, ANK1, SPPL3, CCDC172, NXPH1, TRDN, GLRA1, TLE4, GCH1, OLFML2A, IL16, ALDH1L1, RIOK3, RBFOX1, PALM2AKAP2, TMPRSS15, UTP25, WDR73, SMIM21, ZNF800, CLVS2, TACR3, UNC13C, GMCL1, PARVG, ATPSCKMT, GRIP1, VAPB, MRPL33, ZNF423, TGIF1, MRNIP, TMEM170A, SLC4A3, MYCN, ANKFN1, HERC2, EMCN, ZNF302, OTUD7A, RTRAF, LMNTD1, IL1RAP, SEC13, OOSP2, PON1, NR1H4, DIS3L, ZIC2, MEIS2, ZNF267, JCAD, FHIT, ROBO1, DISC1, CDC42EP4, CLYBL, PCBD1, CELA3B, GRK3, PLRG1, CD200, HMOX1, MTUS2, TSHZ1, TNFRSF10D, MCPH1, ASS1, MYL4, ZNF385D, NOL10, PRMT6, LTBR, PSTPIP2, LMTK2, GREM2, CENPC, FAM229B, AP3B1, MAT2B, SELENOH, CDH13, ATG7, FOXC1, PRR23E, TFAP2E, MYOM2, AGO3, NCAM1, DYNLRB2, AFMID, CIMAP3, TERF2IP, SPMIP3, DOCK1, ERC2, AKR1C4, SLC35A5, TTLL1, ZHX2, MSRB3, ATP6V1C2, CUBN, SLC35D4, GADL1, ST8SIA4, CD207, ODC1, EBF1, USP47, BANK1, WDR38, OR6Q1, PCDH15, C14orf180, METTL22, PGM5, TDRD7, PSMB2, TCERG1L
Column: pgen.1000849.s004.doc-0-Closest_gene

Paper: PMC2824813
